Paper: PMC9882165
Source: Rummagene, which extracts columns of genes from supplementary tables. Genes are given as human symbols even where the study used another organism, and not in the table's order.

Column: nihpp-2023.01.11.523688v1.pdf-7-CEBPBCXCL12
Genes (6): EGR1, FOXO3, GATA6, IL10RA, IL4, JUN
